Gene lists read by software from the paper's tables and supplementary files (Rummagene). Names were converted to human gene symbols, whatever the organism studied; row order is not kept.

Genes (5): KMT2D, NRAS, TET2, ASXL1, DNMT3A
Column: 41375_2025_2820_MOESM1_ESM.xlsx-Case_5-WGS_SNV

Paper: PMC12789012
